Source: Rummagene, which extracts columns of genes from supplementary tables. Genes are given as human symbols even where the study used another organism, and not in the table's order.

Genes (9): BST2 C1R C3 CCL7 CFB CSF2 CXCL6 HMMR SELE
Column: ijms-21-00602.nxml--Unnamed_0
Caption: mixture and transwell co-culture for 48 h. We focused on those genes represented in **Table 2**  Fold change expression of selected genes in LECsLNCAP compared to LECsDU145 after 48 hGene SymbolSELEBST2HMMRCCL7CXCL6CSF2C1RCFBC3

Paper: PMC7013901
